Paper: PMC3502871
Source: Rummagene, which extracts columns of genes from supplementary tables. Genes are given as human symbols even where the study used another organism, and not in the table's order.

Column: fgene-03-00248.nxml--Phase_I
Caption: identified in brain tissue. More detailed information for these SNPs was listed in Table **A2**  Putative miRNAs associated with SNPs in the 3′-UTR regionALDH16A1CYP2E1CYP2U1CYP3A5CYP3A7EPHX2GSTM3GSTM5MGST3ATP7BSLC31A1TAP2UGT2A1ARNT
Genes (142): AADAC ADH1A ADH1B ADH1C ADH4 ADH5 ADH6 ADH7 ADHFE1 AKR1A1 AKR1B1 AKR1B10 AKR1C1 AKR1C2 AKR1C3 AKR1C4 AKR1C8 AKR1D1 AKR1E2 AKR7A2 AKR7A3 AKR7L ALDH16A1 ALDH18A1 ALDH1A1 ALDH1A2 ALDH1A3 ALDH1B1 ALDH1L1 ALDH2 ALDH3A1 ALDH3A2 ALDH3B1 ALDH3B2 ALDH4A1 ALDH5A1 ALDH6A1 ALDH7A1 ALDH8A1 ALDH9A1 AOC2 AOC3 AOX1 BCHE CBR1 CBR3 CBR4 CEL CES1 CES2 CES3 CES5A CYP11A1 CYP11B1 CYP11B2 CYP17A1 CYP19A1 CYP1A1 CYP1A2 CYP1B1 CYP20A1 CYP21A2 CYP24A1 CYP26A1 CYP26B1 CYP26C1 CYP27A1 CYP27B1 CYP27C1 CYP2A13 CYP2A6 CYP2A7 CYP2B6 CYP2C18 CYP2C19 CYP2C8 CYP2C9 CYP2D6 CYP2E1 CYP2F1 CYP2J2 CYP2R1 CYP2S1 CYP2U1 CYP2W1 CYP39A1 CYP3A4 CYP3A43 CYP3A5 CYP3A7 CYP46A1 CYP4A11 CYP4A22 CYP4B1 CYP4F11 CYP4F12 CYP4F2 CYP4F22 CYP4F3 CYP4F8 CYP4V2 CYP4X1 CYP4Z1 CYP51A1 CYP7A1 CYP7B1 CYP8B1 DHRS2 DHRS4 DHRS9 DPYD EPHX1 EPHX2 ESD FMO1 FMO2 FMO3 FMO4 FMO5 HSD17B10 KCNAB1 KCNAB2 KCNAB3 KDM1A KDM1B MAOA MAOB NQO1 NQO2 PAOX PON1 PON2 PON3 PTGIS PTGS1 PTGS2 SPR SUOX TBXAS1 UCHL1 UCHL3 XDH

Column: fgene-03-00248.nxml--Phase_II
Genes (85): AANAT ACSL1 ACSL3 ACSL4 ACSM1 ACSM2B ACSM3 AGXT AS3MT ASMT BAAT CES5A COMT DDOST GAMT GGT1 GLYAT GNMT GSTA1 GSTA2 GSTA3 GSTA4 GSTA5 GSTK1 GSTM1 GSTM2 GSTM3 GSTM4 GSTM5 GSTO1 GSTO2 GSTP1 GSTT1 GSTT2 GSTT2B GSTZ1 HNMT INMT KYAT1 MGST1 MGST2 MGST3 MPST NAA20 NAT1 NAT2 NNMT PNMT PTGES SAT1 SULT1A1 SULT1A2 SULT1A3 SULT1A4 SULT1B1 SULT1C2 SULT1C3 SULT1C4 SULT1E1 SULT2A1 SULT2B1 SULT4A1 SULT6B1 TPMT TST UGT1A1 UGT1A10 UGT1A3 UGT1A4 UGT1A5 UGT1A6 UGT1A7 UGT1A8 UGT1A9 UGT2A1 UGT2A3 UGT2B10 UGT2B11 UGT2B15 UGT2B17 UGT2B28 UGT2B4 UGT2B7 UGT3A1 UGT3A2

Column: fgene-03-00248.nxml--Phase_III
Genes (105): ABCA1 ABCA2 ABCA3 ABCA7 ABCA8 ABCB1 ABCB10 ABCB11 ABCB4 ABCB5 ABCB6 ABCB7 ABCB8 ABCB9 ABCC1 ABCC10 ABCC11 ABCC12 ABCC2 ABCC3 ABCC4 ABCC5 ABCC6 ABCC8 ABCC9 ABCD1 ABCD4 ABCE1 ABCG2 ABCG8 AQP1 AQP7 AQP9 ATP6V0C ATP7A ATP7B KCNK9 MARCKSL1 MVP SLC10A1 SLC10A2 SLC15A1 SLC15A2 SLC16A1 SLC18A2 SLC19A1 SLC19A2 SLC19A3 SLC1A1 SLC1A2 SLC1A3 SLC1A6 SLC1A7 SLC22A1 SLC22A11 SLC22A12 SLC22A16 SLC22A2 SLC22A3 SLC22A4 SLC22A5 SLC22A6 SLC22A7 SLC22A8 SLC22A9 SLC25A13 SLC28A1 SLC28A2 SLC28A3 SLC29A1 SLC29A2 SLC29A3 SLC29A4 SLC2A1 SLC31A1 SLC38A1 SLC38A2 SLC38A5 SLC3A1 SLC3A2 SLC47A1 SLC47A2 SLC5A4 SLC6A3 SLC6A4 SLC7A11 SLC7A5 SLC7A6 SLC7A7 SLC7A8 SLCO1A2 SLCO1B1 SLCO1B3 SLCO1C1 SLCO2A1 SLCO2B1 SLCO3A1 SLCO4A1 SLCO4C1 SLCO5A1 SLCO6A1 TAP1 TAP2 VDAC2 VDAC3

Column: fgene-03-00248.nxml--Nuclear_receptors_and
Genes (48): AHR AHRR AIP ARNT ARNT2 CREBBP EP300 ESR1 ESR2 FOXA2 FOXO1 HIF1A HIF3A HNF4A HSP90AA1 KEAP1 NCOA1 NCOA2 NCOA3 NCOR1 NCOR2 NFE2L2 NR0B2 NR1H2 NR1H3 NR1H4 NR1I2 NR1I3 NR3C1 NR3C2 NR5A2 PPARA PPARD PPARG PPARGC1A PPARGC1B PPRC1 PTGES3 RARA RARB RARG RXRA RXRB RXRG THRA THRB TRIP11 VDR

Column: fgene-03-00248.nxml--Miscellaneous
Genes (21): CRABP1 CRABP2 CYB5A GZMA GZMB MT1A MT1B MT1F MT1H MT1M MT1X MT2A MT3 MT4 MTHFR POR RBP1 RBP2 TP53 TXN TXN2

Column: fgene-03-00248.nxml--Gene
Genes (14): ALDH16A1 ARNT ATP7B CYP2E1 CYP2U1 CYP3A5 CYP3A7 EPHX2 GSTM3 GSTM5 MGST3 SLC31A1 TAP2 UGT2A1
